Paper: PMC10007964
Source: Rummagene, which extracts columns of genes from supplementary tables. Genes are given as human symbols even where the study used another organism, and not in the table's order.

Column: peerj-11-14890-s002.xlsx-significant_proteins-Unnamed_3
Caption: maintaining mitochondrial membrane integrity were altered during anoxia-reoxygenation in the heart and the liver (**Files S2**)  Heart tissue raw dataLabel-free quantitation, data processing, statistical analyses and complete list of significant proteins in heart tissue  Click here for additional data file
Genes (148): AGPAT3 ALDH6A1 AMT AP1B1 ARPC4 ASPH ASRGL1 ATL3 ATP5PO ATP6V1G1 BDH1 BLVRB BUB3 C4A C5 CAT CCT2 CFH CFHR2 CFI CFP CLCC1 COL6A2 COPS8 COQ9 CORO1A COX4I1 COX7C CSRP3 CTNNB1 DDB1 DDI2 DDX39B DDX6 ECSCR EDF1 EEF1G EML2 ENOSF1 F10 F2 FBLN1 FTO FUBP1 GMPS GNAS GRPEL1 GSTT2 GYS1 HECTD1 HK2 HMGN2 HP HSD3B7 HSP90AB1 HSPB7 HUWE1 HYOU1 IARS2 IDH1 IDH3B ITIH2 ITPA LETM1 LNPEP LPP LTA4H LYZ MEMO1 MPC1 MSI1 MYBPC3 MYDGF MYH10 MYH14 MYO1C NAXD NAXE NDUFB2 NIPSNAP2 NNT NOP2 NTMT1 NUCB1 OSTC PABPC4 PDP1 PFDN1 PFDN6 PITRM1 PLS3 POPDC1 PPIB PPIL1 PPM1G PPP1CB PRPF6 PRRC1 PSMD8 PUDP RAB8B RBBP9 RBX1 RPL23A RPL7A RPSA RTCB RTN4IP1 SAMM50 SCRN2 SCRN3 SDHA SF3B4 SF3B5 SGCB SHBG SMARCC2 SMS SOD1 SORBS1 SPHKAP SQSTM1 SRI STAT3 SUCLG2 SYNJ2BP TAX1BP3 TFPI2 THOP1 TIMM10 TIMM9 TIPRL TMEM33 TNPO2 TOM1L2 TOMM40 TPK1 TRAPPC3 TRIM16 TRIM54 TSPAN9 TXN U2AF1 USP5 VCP VDAC1 VWA1 ZYX

Column: peerj-11-14890-s001.xlsx-significant_proteins-Unnamed_3
Caption: < 0.05 and fold change > 2 or < 0.5 were considered as changed (**Files S1**)  Brain tissue raw dataLabel-free quantitation, data processing, statistical analyses and complete list of significant proteins in brain tissue  Click here for additional data file
Genes (44): ACTR3 AHCYL1 ANKFY1 ANP32E ANXA13 ARHGAP44 ASL BHMT BLMH CASKIN1 COQ8B CORO1A CSNK2B CSTF2 ELMO1 FLNA GAL GYS1 HMGN2 HNRNPL IARS2 ICAM3 IGSF3 ISYNA1 KRT18 MMS19 MTX2 NPEPL1 NUP160 NUP93 PDIA3 PRPSAP2 PSMB7 PSME2 PTPRN2 QARS1 SKIC3 SLC25A4 STAT3 TLN1 TMED9 VARS1 VPS26A YARS1

Column: peerj-11-14890-s003.xlsx-significant_proteins-Unnamed_3
Caption: 0.05 and fold change > 2 or < 0.5 were considered as changed (Files S1–**S3**)  Liver tissue raw dataLabel-free quantitation, data processing, statistical analyses and complete list of significant proteins in liver tissue  Click here for additional data file
Genes (83): ACADM ACADS AKAP8L ALDH16A1 ALDH6A1 ALDH7A1 AMBP AMT AP1B1 ARPC1B ARPC3 ASPA BCAP31 BLVRB C4A CAD CCT8 CHCHD2 CNPY1 COPB2 COX6B1 CRIP3 CTNND1 CTSA DDX19B DECR1 DKC1 DLAT EFTUD2 ENGASE ENPEP ERLIN1 ETFB F2 FIS1 FLNB FTCD GBP1 GLB1L GNPAT HABP2 HNRNPL HOGA1 HP IDO1 ITGA1 KRT18 LCMT1 LMNB1 LMNB2 LTA4H MANF MCCC2 MSRB2 MYG1 MYH10 NDUFB3 NDUFS1 NUDT2 PDIA5 PHKB PPP1R11 PRDX1 PSMB5 PSMD3 RBMX REEP5 SARS1 SNX2 SRSF9 SUCLA2 SUCLG2 THOP1 TIMM8A TMED10 TTLL12 TUFM UBE2V2 UCP2 UGT1A7 VCP VDAC2 XDH
